Gene lists read by software from the paper's tables and supplementary files (Rummagene). Names were converted to human gene symbols, whatever the organism studied; row order is not kept.

Genes (10): B2M, HMBS, GAPDH, RPL4, ACTB, RPS15, EEF1A1, UXT, RPS9, RPS23
Column: pone.0191558.s006.docx-0-Gene_Symbol
Caption: each RG. The co-efficient of determination (R2) and efficiency also accounted for qPCR performance (**S1 Table**)  Gene symbol, slope, PCR efficiency and regression coefficient for the studied RGs.(DOCX)  Click here for additional data file

Paper: PMC5839537
